Paper: PMC7521153
Source: Rummagene, which extracts columns of genes from supplementary tables. Genes are given as human symbols even where the study used another organism, and not in the table's order.

Column: JCMM-24-10958-s002.docx-0-Gene
Caption: Table S1  Click here for additional data file
Genes (6): ACTB, CCL2, COL1A2, DLK1, FABP4, IL6
